Paper: PMC7402134
Source: Rummagene, which extracts columns of genes from supplementary tables. Genes are given as human symbols even where the study used another organism, and not in the table's order.

Column: antioxidants-09-00626.nxml--Species
Caption: volume of 20 μL containing 0.1 μg of cDNA, 1 μM of each primer (**Table 1**)  Primer sequences for qRT-PCRForwardMouseIL-1βIL-6MCP-1HMOX1G6PDNQO1FTL1GAPDH
Genes (6): CCL2, G6PD, GAPDH, HMOX1, IL6, NQO1
